Paper: PMC6302400
Gene lists read by software from the paper's tables and supplementary files (Rummagene). Names were converted to human gene symbols, whatever the organism studied; row order is not kept.

Column: 12014_2018_9219_MOESM2_ESM.xlsx-Sheet1-Unnamed_5
Caption: Using the results from MaxQuant with an integrated Andromeda search engine (v.1.5.**2**)  Additional file 2. Protein list detected by LC–MS/MS. (Table S1, sheet 1) at least 1.5-fold up-or downregulated and (Table S2, sheet 2) total
Genes (120): SIL1, PF4V1, LAMC1, PSMB4, FCRL5, COL6A1, ILK, CFHR4, ITGA5, LTBP2, LPA, SDF4, GLA, PSMA6, HSPB1, PLA2G7, BIN2, ENO2, LILRA1, APP, CCL5, PSAP, BMP10, DBNL, IGFBP2, VASP, SVEP1, CTSB, THBS1, PTX3, NOTCH1, PF4, MYH7, S100A8, VCAN, APCS, LTBP1, PCBP1, TNC, IGFBP1, CILP, VGF, C1QTNF3, PRELP, PSMB7, NUCB1, QSOX1, ITLN1, CST3, PRG3, SRGN, SERPINA3, TNFRSF6B, HPR, HPSE, CD163, CD74, LTBP4, TPM2, FETUB, TNXB, OIT3, GPNMB, NRP2, CANX, SELENOP, SERPINE2, LAMA2, VSIG4, GOLM1, EPX, COL1A2, CCN2, HABP2, PLTP, TGFBR3, HYAL1, ORM1, FCN3, PPP3CC, ADAMTS2, NOTCH2, SPP2, FER1L6, IL33R, C1QB, CHGA, CNDP1, CFP, APOF, TGFB1, PLIN3, EMILIN2, LECT2, FGL1, CD72, PSMB5, GOLIM4, IHH, CDH1, VCAM1, CAPN2, FBLN2, ICAM1, MARCO, GP5, LMAN1, SERPINA5, LAMB1, MARCKS, IFI30, SAA1, ANGPTL4, ADAMTS13, DPT, ADGRL4, COL1A1, TREML1, S100A9, F13A1

Column: 12014_2018_9219_MOESM2_ESM.xlsx-Sheet2-Unnamed_5
Genes (1012): PGM1, CELA3A, HPRT1, VCL, PPP3CC, ITLN1, CDHR5, FCN2, LRRFIP1, KHK, GBA1, PROZ, SMOC1, VWA3B, SHMT2, YWHAG, IGFBP4, PLXNB2, GLA, CLTC, ARPC3, HSPD1, PSMB8, GANAB, TALDO1, MEX3B, SBSN, TGOLN2, HINT1, HSD11B1, RUVBL1, MSR1, TMEM109, RAB6B, ZBTB18, SORD, LAMB1, VCAN, ATP6AP1, ADARB1, RPL5, MYH7, PSMB10, NRP2, ACTR3, LPA, TIMP3, NPNT, ALDH9A1, IGF2, LMNB2, APOF, RAB11A, CST3, HTRA2, CHI3L1, MFNG, ALDOB, IREB2, UBA52, PLEK, LOXL3, DCD, LTBP1, TUBB4B, SAE1, SRSF3, KCNJ5, PRELP, SERPINF2, ACLY, SYNE1, ATXN2L, PDIA6, STIP1, LPL, UPP1, CCDC87, SPON2, KCTD12, NASP, LAMA2, LTBP4, CORO7, CMYA5, NBEA, AK1, PYGL, GAS6, S100A9, UBA1, PSME1, ARSG, GRAP2, USP5, HEXB, MAT1A, COX10, TPM2, CELSR2, GRN, APOC3, LCAT, TIE1, ABCA2, MYL6, PSMD3, HSPH1, CRHBP, RHOG, C1orf56, PAPLN, PRG3, GP5, PBLD, ANK1, VWCE, TYMP, TLN1, CXCL12, VASP, C2, MFAP5, EFEMP1, HSPA1L, RASGRP2, MCCC2, ADAMTSL3, NIBAN1, CHKB, DLL1, NUCLEOLIN, TPP1, UNC13D, CFHR4, ACTG2, UBE2N, CHMP4A, EIF5A, RAC2, HNRNPF, HNRNPUL2, HSPA5, FN1, APOBR, COPS6, KYNU, PF4V1, PSMB2, LIPC, HSPG2, ECM1, F13A1, TAGLN2, COL6A3, VCAM1, C4BPB, COPS2, NOTUM, ENG, MMP12, PFKL, TINAGL1, PSTPIP2, CTSA, IL1RAP, PADI4, APOA2, YWHAZ, FHIP1B, LILRA3, PDIA3, ADH4, CILP, PF4, ADRM1, APOA1, HMCN2, F12, SNAPIN, ACTG1, PSMC6, HUWE1, MST1, EIF4A1, CYP8B1, MAN1A1, H4C1, H2BC13, CPN2, NEXN, SRGN, GLG1, KPRP, TGFBI, FLNB, NONO, NOTCH1, CERT1, ADAMTS13, ACAA2, H2AX, ITGBL1, LSR, TUBA1C, CHRDL2, CALR, APOL1, ANGPTL4, PGD, LAMB2, HMGB2, MYL3, PLA2G7, GGA2, SRI, COL1A2, RPL4, AFM, C1QB, IFI30, EEF1G, RILPL2, BTD, DDX5, CAST, PKM, PSMB1, PSMA1, P4HA1, CTSG, CSPG4, RALA, AP2A1, GPNMB, ACADSB, ADAMTSL4, SRSF6, MAPRE2, LYPLA1, DYNC1I2, APOA4, IGF1, EPX, TMPRSS6, ST13, CD99, LGALS1, PSAP, QPCT, ARHGEF35, EHD1, SDF4, ASL, MAT2A, APCS, CLSTN1, BLVRA, C4B, ADAMTS5, STOM, ADSS2, BICD2, INHBE, DNAJB1, RPS21, ACAA1, CLEC11A, QRICH2, FCN3, FTL, CHST14, COL6A2, GALC, IGFALS, CTSS, WFIKKN2, PTBP1, TMEM115, MYL11, TBC1D9B, ASPH, JCHAIN, C1QC, TRMT6, HSPA9, MPO, CFHR5, RHOA, PSMA4, SELL, AHSP, PSMD5, SEMA3B, PGK1, SERPINE2, CPQ, PROC, COL1A1, C1QTNF3, F11, SERPINA3, LECT2, ADAM10, LGALS3, RPS13, NAPRT, GAL, IGFBP6, RAD23A, C8B, GLTPD2, TRIM32, DNAJB11, CHST13, PPM1G, SAA2, PPBP, UGGT1, MMP2, FBLN5, C16orf46, ST6GAL1, CETP, FKBP9, SFPQ, TNC, PPIB, ITPRID2, FTCD, PDIA4, RANBP1, TXNL1, UGP2, MPST, ELOB, LDHA, TGM2, RAB14, AP1G1, CCAR2, PYGB, LTBP2, FCN1, HABP2, MAN2A1, RAB7A, FCGR3B, SEC13, ZYX, PCMT1, F8, TFPI, HEXA, PAICS, ASGR2, MMRN2, UGDH, HPX, HSPA6, CALU, CA5B, GLUL, RPA2, CAPZB, FCGBP, APEH, FERRY3, KHSRP, CBR1, IHH, ATAD3C, PSMB5, ACO2, SSBP1, APRT, NAMPT, MARCO, RYR2, DLD, YWHAQ, ANGPTL1, SERBP1, ALDH2, CLTA, GCKR, CCL5, IL33R, PSMA3, AKR7A3, PCK2, PLXDC2, AHNAK, CFHR2, HMOX1, STAB2, BPIFB1, USP15, SLPI, HPR, NPM1, STRAP, CRTAC1, DCXR, PCYT2, EEF2, PCSK6, ICAM1, PRAP1, ATRN, C4A, BPI, ADGRL4, MMRN1, MASP2, PRDX3, PSMB4, DEFA3, HLA-C, CHRDL1, ADAMDEC1, APOC2, KRT6B, PRDX4, S100A11, ENO1, SLC38A2, CNDP1, LY6G6F, GAPDH, NUCB2, DBNL, TTC21B, C1QA, CFD, CAPN2, PRDX2, PDLIM7, STAT1, HSP90AB1, SPP2, AKR7A2, ADH1A, CTSF, PSMC3, ILK, MTHFD1, COPS7B, GLIPR2, CTSB, CORO1C, TCN2, GSTO1, ORM2, TTR, PRNP, ISLR, HNRNPC, MYL1, IST1, F9, RAP1B, APLP1, NAP1L4, ZBTB32, TXNDC5, CAT, ST3GAL1, PAM, CHGB, LSP1, EHBP1L1, BCAT1, H3C15, CD14, PDGFB, RPL35A, RPLP2, DDX42, COL4A2, C6, NUDT5, SUCLG2, MYL2, IFI35, CPS1, KPTN, EVC, ACAT1, PCOLCE2, FGG, SIRT3, PCOLCE, CCL18, TREML1, PZP, LAMA5, FUCA2, AZU1, ORM1, LBP, BLVRB, CD248, RACK1, LILRA6, DKK3, BMP10, GLE1, SHBG, MGAT1, RAN, ADAMTS2, LMAN1, S100P, BMP1, LALBA, ALDH1L1, SAA1, HAMP, EFEMP2, HYAL1, THBS4, ALAD, HLA-G, ABAT, MASP1, CCT7, ADH6, PPT1, FSTL1, TGFBR3, ANGPTL6, FERMT3, FBLN7, ASPN, MARCKS, KPNB1, SPTAN1, GNPTG, XRCC5, USO1, SERPINE1, DDI2, MAPK1, KIAA0319L, MGP, SERPINA1, YBX1, INSL3, KLKB1, RFX5, RPSA, PCYOX1, CFHR1, LAG3, SVEP1, NRXN2, PIGR, RARRES2, CCPG1, S100A12, SPARCL1, C1R, FUBP1, CRYL1, PRH1, PSMC2, HSPA8, TSN, ZG16, LAMC3, PSMA6, DPT, OTULIN, APOD, PLXNB1, MYLK, HSP90B1, TSHZ1, NADK, DSTN, RPL34, PON1, BAAT, SPTBN1, KRT18, B3GAT3, TNFRSF6B, CDH5, CTSD, HSPB1, BIN2, GOLIM4, GPX1, CYB5A, HSPE1, DBN1, SOD2, H2AZ2, H1-2, WWC3, LFNG, FTH1, CLIC1, CNDP2, PPP2R1A, PIP4K2A, RPL13, ANGPTL8, CCN2, HNRNPK, ECM2, IGF2R, KHDRBS2, GK3, BHMT, PGA5, S100A6, HSP90AA1, ISOC1, ETFA, UBA5, PRG4, FGL2, FGL1, CENPF, APOM, TNXB, IGFBP7, GPX3, PTX3, SNED1, EIF1AX, MIA3, CD163, RAB1A, MYH9, LGALS3BP, DNM1, TSKU, GPLD1, COL6A1, AZGP1, PSMC1, DARS1, THBS2, ERP44, FUS, NPPA, IGFBP5, SERPINA7, ADAMTSL2, CD72, ADH1B, SORL1, PSMB6, CBS, ENO2, HSPA4, PDCD6IP, ADAM15, BRF1, PLAT, PARVB, CDC37, HBB, OMD, CORO1A, ADGRG4, CTSL, RNASE4, PSMD9, TFG, ACTN1, XRCC6, PSME2, C7, LMAN2, CD74, PLEC, CCT3, ITGA5, CRP, CFB, CAMP, NPRL3, CAMSAP2, B2M, AKR7L, AOX1, PLA2G2A, VSIG4, HNRNPA3, NSFL1C, RBP4, AGT, ALDOA, HDGF, APOL2, SERPING1, FGA, TXN, ATP6AP2, PFKP, TUBA4A, PAK2, COLEC10, MEGF6, FBN1, RPL12, SPARC, DSP, MTPN, ARPC5, MSLN, GDF15, HLA-A, C8G, SULT1A1, RAB1B, PRP4K, NHERF1, PLIN3, RUVBL2, IGFBP1, RPE, PCSK9, CDC42, CLNK, NID1, APOC4, P4HB, NAGK, AHCY, SAR1B, SMS, PDXK, FRMPD1, SRCIN1, TUBB, NUCB1, RAD23B, ACTN4, ALDH7A1, PSMC4, TPM3, PKLR, DUSP3, IRGQ, AKNA, HK3, SERPINA4, NDRG1, CANX, AIFM1, RAB5C, SOD3, PSMA2, FCRL5, DOK3, MAPRE1, YWHAB, APP, USP28, ATP8B3, EMILIN2, CARD16, ARF1, WARS1, FETUB, SF3A2, PXDN, C8A, C1S, CHGA, RBBP7, LCP1, PSMB3, VTN, PON3, CFL1, GPS1, ASAH1, SFTPB, IGFBP3, PSMA5, BDNF, ANGPTL3, PSMA7, PTPRF, FASN, SIGLEC1, PSMB9, B4GALT1, HYOU1, CAVIN2, F5, CUL2, YWHAE, ALPL, OIT3, PRDX1, MOB2, SAFB, CCDC144A, APOA5, ANGPT1, RAB2A, OGN, LMNB1, PTPRS, TOR1B, SELENOP, DHX9, PRSS2, HRG, SSC5D, WDR11, PDLIM1, NOS2, GALK2, RNH1, COL18A1, LMNA, POFUT4, FLNA, MBL2, SYDE2, C1QTNF4, PLA1A, PCDH12, LRRC28, METRNL, HAPLN1, CCL14, ADSL, SCPEP1, ALDH16A1, APOC1, OLFML3, ACTR2, SIL1, OAF, ECHDC3, G6PD, ILF3, NAP1L3, ARF5, DERA, APMAP, PLTP, IGLL5, QSOX1, MYL12A, H1-5, INHBB, VWF, SDHA, CAPRIN1, F10, ADIPOQ, TPM4, LGALS9, MIDN, SUOX, TF, STAT3, PPP1R2C, ATOSA, FER1L6, PSMD7, DCTN2, AGL, VEGFC, SF3A1, KRTDAP, GPD1, PRDX6, CALM1, DSG1, RPA3, RETN, GOLM1, MNDA, LDHB, VPS35, RELN, ARPC1B, G3BP2, LYZ, SNCA, LRG1, ITGB1, ACADS, HP, TMED4, COLEC11, PSAPL1, SAA4, S100A8, RPS3, F13B, CSTPP1, EIF3A, TGFB1, PRKCSH, GLDC, EXT2, LSM3, GMFG, GGH, THBS1, VAT1, CCN5, PCBP1, CCT4, AEBP1, LAMC1, NME2, ATF6B, PSMB7, SCG3, DKC1, PLOD3, PCSK1N, PTMA, RCN1, CFP, NID2, PABPC1, HNRNPD, FTO, RPL10A, RRBP1, NSMF, PVR, CPE, NOTCH2, FSCN1, EIF2S1, F7, ARL5A, EWSR1, YWHAH, MINPP1, CHIT1, SERPINA5, CD5L, ECHS1, RPS9, AXL, ASS1, RPS6, SCG2, CCDC40, WDR1, CFHR3, MYL5, FN3KRP, LOX, IQGAP1, SFN, ACY1, IGFBP2, A1BG, PPIA, LIPG, H2AC21, VCP, FBLN2, LILRA1, CNN2, DHX15, GNB4, ALDH1A1, FBXO6, GRHPR, MSN, RNASE3, NCAM1, CCT8, ADAMTS1, HLA-B, ETFB, MYCBP, ANG, CDH1, COL14A1, VGF, STAB1, VNN2, HPSE, CHRD, CLTB, COPG1, INHBC, HNRNPU, NOTCH3, GKN1, CFH, TIMP1, HNRNPA2B1, NFE2, CAND1, COPS4, NPLOC4, EEF1D, LAP3, C1RL, HTRA1, SERPINA11, MYOC
